Paper: PMC8479529
Source: Rummagene, which extracts columns of genes from supplementary tables. Genes are given as human symbols even where the study used another organism, and not in the table's order.

Column: JSP2-4-e1146.nxml--Gene
Caption: loading group with control group, as demonstrated in Figure 2. SRGAP1, ACTB, LAMC2, NT5E, SLC**3**  The 10 genes most highly upregulated and downregulated in the AF tissue of one strike loading group compared with control groupZNF202FGF1IBSPSPP1COL9A2LRRNAACP5R3HDMLCOL11A2MOXD1CCL20SELPCXCL6CCR7OR13C3GJA5IFIH1PDK4GRO1PODXL2
Genes (11): RPLP0, IBSP, COL11A2, PFN1, ACTG1, FGF1, MYLK, COL9A2, MYL12B, SPP1, ACTB

Column: JSP2-4-e1146.nxml--Gene_symbol
Genes (18): COL9A2, COL11A2, SPP1, CCR7, IBSP, PDK4, MOXD1, OR13C3, GJA5, CCL20, CXCL6, SELP, ACP5, FGF1, R3HDML, IFIH1, ZNF202, PODXL2
